Paper: PMC12641819
Gene lists read by software from the paper's tables and supplementary files (Rummagene). Names were converted to human gene symbols, whatever the organism studied; row order is not kept.

Column: muscles-04-00053.nxml-Table_2-Gene_Symbol
Genes (8): ACTA1 ACTN2 MYH1 MYH2 MYH7 MYL1 MYL2 TTN
